Gene lists read by software from the paper's tables and supplementary files (Rummagene). Names were converted to human gene symbols, whatever the organism studied; row order is not kept.

Genes (5): SLC34A3 SLC20A2 SLC34A2 SLC34A1 SLC20A1
Column: ijms-22-05701.nxml--Gene
Caption: mice [19], suggesting a predominant role of NPT2A in phosphate reabsorption in this model (**Table 1**)  Comparison of human and murine phenotypes following the inactivation of key phosphate transporters and phosphate sensorsSLC34A1Hypophosphatemic Nephrolithiasis/osteoporosis [20]Fanconi syndrome [23]SLC34A2SLC34A3SLC20A1SLC20A2CaSRFamilial hypocalciuric hypercalcemia [38]

Paper: PMC8199323
